Gene lists read by software from the paper's tables and supplementary files (Rummagene). Names were converted to human gene symbols, whatever the organism studied; row order is not kept.

Genes (864): TNNT3, TSPAN12, KCNA4, ZNF556, RIMS4, MAP7D2, STAT6, C3orf70, KIAA0930, PGM2L1, EPDR1, MGLL, LPCAT1, IGFBPL1, ARVCF, TENM1, OTUD7A, OXCT1, WIPF1, CHST3, SPOCK2, FRMD6, TUBB2A, CNTN1, VSTM4, MFGE8, ACTN3, PREX2, MYO3A, PTPRH, BMF, KIF3C, SPINK5, SOX13, DUSP8, KCNJ16, MAN2A1, SNCB, PCDHB1, ANKRD6, TAPT1, LRFN1, SBK1, PKMYT1, VASH2, EPHB4, HRK, EYA2, ERV3-1, ADAMTS2, GRIN3A, RNASEL, BRIP1, RNF152, SLC9A9, GRIN2A, TRPM3, TPRG1, FRRS1L, AFF2, ARHGAP25, CERCAM, ANKRD63, ZNF738, COL9A1, CREB3L1, KIAA1614, CALU, CBLN1, CCNE1, CPXM1, TXNIP, RAB39A, PADI2, CNTNAP2, GREB1L, PODXL2, NTN1, ALDH1L1, PHETA1, CIT, NRAP, LIMD2, BEGAIN, CRB2, RAI2, FAM110C, SULT1C2, BSN, TAFA5, HCN2, TMEM121B, GLIPR2, C5AR1, KNDC1, ST8SIA2, POLR2M, MBTPS1, RAVER2, SP110, DYNLT3, PEAR1, SACK1H, RAB3C, C10orf71, CKMT1A, BTBD8, MXRA5, PPP1R18, B3GAT1, MXD4, GRK5, NKAIN2, TRHDE, POGLUT3, SERTAD4, APBA2, AZU1, SNN, DAB1, WDR17, GALNT11, CIART, GPR156, CNTN3, SPMIP5, MTMR11, CMBL, SHISA3, KATNAL2, RNF180, E2F2, SIK1, MAFB, CXCL12, SLC44A5, GDF10, CYP2U1, BCL11B, SARDH, INA, ADAMTS9, MARCKS, DTL, GPR27, THBD, MYO7A, SNAP25, TSC22D4, INSYN1, TENM2, TRIM58, BNC1, FLNB, PCDH17, ERBB3, H3-3A, NTS, GNAO1, IAPP, B3GLCT, CACNA1E, LRRK2, LETM2, OCIAD2, SOX4, MEX3D, HDX, PPP2R1B, XKR5, SDSL, VSIR, CALN1, CLMN, RUNDC3A, CNNM4, CASQ2, PDGFRA, ITGA7, UBE2QL1, MAP2K4, FRMD5, ZC2HC1A, FBLN2, VSIG10L, PMFBP1, ARHGEF4, NHSL2, TUBA1A, MYOM3, PABPC5, IRAK2, ANKRD13B, MYBPC2, DOCK3, ARHGAP20, MMD, PRR16, TRMT9B, ELK3, MAPK8IP1, NRM, PI15, LRRC43, SNX10, TAFA2, CD1D, SEMA7A, SUSD2, ZNF117, ARID5A, PAK1, PDLIM3, PPP1R1C, SLC5A9, PRKG1, PLAU, RAB3IL1, HTR1B, RTN2, RBFOX2, MDGA1, PCYT1B, ARK2C, OGFRL1, SEZ6L2, PIK3R3, ANKRD44, ACTA1, HS3ST3A1, MYOF, ABCC6, SEMA3E, GAP43, TMEM150C, PAQR4, MDFI, SPTLC3, NANOS1, BDKRB2, ABCA8, GBGT1, CDO1, USH2A, CHST2, ADAMTS7, KIAA1549L, SYTL5, MEGF10, ASPN, PCDH11X, RASGRF2, POSTN, CCN3, NCKAP5, SORL1, NCMAP, MFAP4, ZFTA, CADM2, MMP11, APOA1, CENPH, IRF4, ZNF467, MRC2, BOD1, HMGA2, YPEL1, NEGR1, KCNMB1, LTBP2, ZNF774, ST6GALNAC3, GPR157, NSMF, TMEM37, KY, PCDHB10, CACNB3, ZBTB7C, CASTOR2, MEGF9, RAMP2, SERPINF1, PPFIA2, PLPPR1, TTC39C, NFATC1, NXPH3, TMEM132B, B3GALT1, FAM107B, JUN, IFNLR1, CD163, TPPP, LOXL3, WFDC1, DOK5, NDNF, ARHGAP32, FBLN1, CSF2RA, HFM1, KIT, TUBA4A, SH3RF3, LHFPL1, GPER1, SPON1, HCN3, COL15A1, SULT1E1, CACNA1I, GPR137C, RFLNB, TTYH2, CCDC63, DCBLD1, GALNT13, STON1, CTHRC1, LINGO1, SCN2B, TMEM178A, OPN3, LSMEM2, SCD5, TXLNB, TUBB4A, WWTR1, XKR4, C1orf115, TTC9, TRAPPC2, DUSP10, MLLT11, PLEC, EYA1, PLEKHG1, B3GALT5, MAOB, IGFBP5, KCNS3, PLBD2, CNRIP1, ATP1A2, SHISA4, FUT9, SLC2A10, CYLC2, REC8, B3GNT9, CDH3, IMPG2, PNRC1, RGS22, WSCD1, GRIK2, FZD6, ANKDD1A, SGSM1, KCNC4, PLD5, ANKRD34C, LOC400499, GPR161, SLCO1A2, NAALADL2, ITGAX, C5, FCHSD1, CLU, GCNT4, PCLAF, PRUNE2, SOX5, MYOZ1, PAPLN, TMEM145, EBF3, PLCB1, BRINP1, RGS9, CDK5R1, MYRFL, BTC, RIN3, IGLON5, GATA2, COL6A2, CHAF1B, SYT1, PLCE1, ILDR2, CCNB3, CDH6, BRINP2, ENTREP2, XYLT1, CLUL1, PDLIM4, CC2D2A, ADAMTS8, GPR37, PKIB, NPAS3, RALYL, FOXC2, KCNN3, MCM2, FRMPD4, DAPK3, ARL4C, SMAD6, GULP1, NSUN7, RAG1, DDN, PCDHB8, C8orf88, MYO10, FAM171B, RELN, KCNIP4, SULT4A1, SCN3B, DAPK2, C1QTNF1, NLGN3, TMEM65, SCRN1, PAK3, APOB, ANKRD33B, SPSB1, CEP55, ADCY2, IPCEF1, MCTP2, PAQR8, MINAR1, SPIRE1, PRTFDC1, ZCCHC18, FMO4, PTGR1, RYR3, IGSF9B, C1QL1, SEL1L3, KIF21B, GOPC, NECAB1, DGKB, CPA4, GPR158, CALHM5, ITGA10, TSPAN7, PCLO, WWC1, IL27RA, UHRF1, ZNF469, SEMA5B, LTBP4, WNT3, RRAD, IL18R1, XIRP2, GLI3, TMSB4X, LRRN1, CMPK2, WSCD2, TMEM35A, STC1, RBM11, SEPTIN3, CX3CL1, CRHR2, SGCG, ATP9A, EDIL3, CDH4, WIPF3, RADIL, CKMT1B, SC5D, GRIA3, OPRK1, ACKR3, EMB, CSGALNACT1, PRPS2, CHRM3, CNN1, AMPH, DSCAML1, GPR153, PLSCR4, IRAG1, STUM, PCDHA2, EPPK1, FAM133A, LITAF, IGSF22, TYRO3, SLC7A7, IQGAP2, CDC42EP5, PHF24, MMP14, TNS1, OPN4, HOPX, TFPI2, COL22A1, SLC16A14, TOMM20, SHISAL1, PRKG2, TMOD2, P2RX6, KSR2, ICA1L, PPFIA3, KLHL40, EHBP1L1, NDRG1, MPP3, CD200, FOXF1, SLC5A12, ARHGAP18, ARL4D, GADL1, TPBG, ABCC9, ADGRL4, TRIM9, CDYL2, STAC2, CDCA7, GPR173, TRH, ASIC1, SEPTIN4, SEMA3D, PTGFR, CDH8, CCNG2, CDH11, PABPC4L, SYTL4, PRSS12, DGKG, GNG12, CRMP1, KCNA5, HHIPL1, KLHL4, KLHL29, FMO5, TSPEAR, POU6F2, GYG2, NYNRIN, ENAM, TUNAR, CNNM1, CNTFR, ATP2B4, GALNT14, GPSM1, KIF26A, ABCA4, MCM10, GFY, C11orf96, GFPT2, ETNPPL, TGFB1I1, HSD17B14, PRKAA2, SYT7, EFHC2, CHST7, IL6R, GIPC3, GNG11, PODXL, C14orf132, NAP1L3, CRACDL, NRBF2, PRDM6, GDF11, ATP2A3, SMIM1, LPCAT2, NPHS1, GALNT16, GARIN1A, MYL2, ARHGAP33, SUSD1, PPP3CB, MX1, PCDHB15, PCOLCE2, AGMAT, TUBB2B, FXYD2, CX3CR1, CYP17A1, ATP8A2, COL21A1, COL16A1, CLMB, RPE65, PKNOX2, SPIRE2, ADA2, CCND3, TNFRSF11B, SPTBN5, CFAP70, VWA7, CYRIB, TMSB15A, GADD45G, KCNV1, MEGF6, CASQ1, RASSF2, UGT8, CRACD, ENG, FKBP7, RASA3, IL17RA, PRRT4, PNMA8A, UBOX5, EPB41L4B, PCDHB13, DAAM2, DIAPH2, AR, OPCML, JHY, TMEM170B, PTN, RHOB, PURG, SLC35G2, SNAI2, TMEM151B, SCN4B, CTXND1, GALNT5, LGI4, SEMA6B, TBC1D9, WFDC2, NTNG2, NMNAT2, CD24, KCNJ4, NCCRP1, CDC45, PCBP3, SEMA6C, TCAF1, LOC102724428, TNNT1, SESN3, ID3, NRIP1, DNAAF3, ANK1, INPP4A, NENF, ITGB8, SRPK3, DNMT3B, MAP2, ECHDC2, CDK19, INPP5F, MYO16, PRKCE, BLM, BLMH, SLC24A3, ANO4, OLFM1, PYGO2, PIP4K2A, CYP1B1, GALNT10, GALNT17, MEX3A, BIN1, DIRAS2, SCN2A, CREG2, HAPLN3, PNRC2, SCN8A, ACSS1, OLFML3, RAB3D, TRPS1, IGSF1, TMEM108, NDST3, MCOLN3, UNC5D, TECTA, NFASC, B3GNT2, NALF1, CRABP2, UNC79, PRR5L, RNF135, TMEM158, KCNG3, HSPB6, SEPTIN10, NEXMIF, EPHB2, ATP2B2, RNF130, PDE1B, CNTN4, TNFRSF21, NDST4, GRM1, KCNJ8, TMEM179, TLE4, KCNK3, ATP2A1, DNAJB5, SNCA, MAT1A, NMI, SCARA3, APOBEC3B, NID1, HUNK, ZNF423, HGFAC, PPM1E, LRP3, PIWIL4, H2AC6, PLXND1, ACADL, DHCR24, MYH7, CCDC190, MEX3B, HPCAL1, GLRB, ROBO2, PTPN14, MARCKSL1, CCR7, NLGN4X, LRRC3, PLIN5, SLITRK4, DDX25, EMID1, TRIM38, GAS7, TMEM86A, ASTN1, LRRCC1, COL6A1, SLC26A7, DYNLT5, ITGB3, L3MBTL3, IL4R, ARNT2, HRH1, LRRC32, ITLN1, ASIC4, DUSP26, GBP1, MSRB3, TSPAN33, PIK3IP1, PXYLP1, CD244, ERAP2, RANBP3L, RASSF10, ANKS1B, FBXO27, ARMH4, PLA2G4C, GDPD2, DDAH2, GABRG2, CDK20, RSAD2, LTK, LZTS1, MIXL1, PAK6, DIRAS1, CDH24, GPM6B, KEL, SLFN13, HPGD, SPINT1, KLHL5, BOC, TPM2, CTDSPL, ABLIM2, GPX3, TBX15, PLB1, FGF10, CPQ, CSPG5, KCNIP3, NIPSNAP3B, XDH, KREMEN1, EYA4, LRRC4B, MYADML2, PARD3B, BEX1, FGD1, FAM184A, KCNT2, FAM110B, SYT14, CALB1, ZNF626, PALS1, BACE2, ONECUT2, LY6E, FMN2, PGBD5, HS3ST3B1, COL18A1, RAB40B, ADAMTS3
Column: 41467_2024_54296_MOESM9_ESM.xlsx-Up_siRNA2_symbol-IL31RA

Genes (434): SERTM2, SLC4A8, SLC2A2, H2AC4, RAPGEF5, KIF18A, MCM3, ATAD5, C5orf34, SDC1, ZWINT, CCNE2, ZNF681, GASK1A, CPNE2, CAPN14, APOBEC3B, KIF14, PLEKHH2, C18orf54, CDCA3, GINS2, XKR5, SPC24, MND1, TCF19, UBE2T, KIF5C, KIF11, UHRF1, SERPINB4, STARD8, SYT10, POLQ, ADCY3, IQGAP3, TLL2, FERMT1, ZFP57, GGH, MCM7, FBLN7, CHAF1A, ERCC6L, GDF2, BUB1B, TMSB15A, RIBC2, POLA2, LOC122539214, H4C3, MED12L, DDX11, H3C8, STMND1, ZNF718, CDCA7, SMC4, ABRA, EME1, MMS22L, DTL, DIAPH3, RBP7, PNMA8C, MCM8, KRT80, LIX1, ORC1, BRCA1, GBP1, FRMPD3, ACE2, CDKN2C, GABBR2, CERKL, MYO3A, TTPA, TAFA5, CDK1, STON1, CEP78, SLCO4C1, BICDL1, ZNF730, NMNAT2, ZNF732, DAPP1, PLAUR, CDH20, EXOG, PRIM2, PLCH1, CPED1, PRRG4, HSPA2, SYTL4, HMGN5, CDCA5, H2BC7, TK1, ZNF695, ASRGL1, NQO1, FAXC, BRCA2, CD226, ATAD2, SHROOM4, RTKN2, DHFR, ERVMER34-1, CENPE, KIF15, BLM, DSN1, H3C1, CAVIN2, COL24A1, RNASEH2A, KIAA0319, H2BC10, SYT9, RAB6D, CMKLR2, DEPDC1, FAM111A, FANCG, GRIK4, GABRP, LIG1, CENPM, HACD4, RUMY3, ZNF578, VEGFD, LACTB2, MAD2L1, LIPI, GABRB2, DEUP1, FIRRM, C21orf58, CENPW, DLGAP5, TRPC4, RAB9B, CYP7B1, CDC45, NEDD4, H2AC11, FANCD2, RRM1, H1-5, SPC25, DNA2, CENPH, CENPK, NRXN1, ZNF724, FBXO5, DEPDC1B, MORC4, DSCC1, OTULINL, KIF23, FRZB, SVEP1, GINS4, POGLUT3, TEX15, GEN1, RMI2, PLA1A, SAA2, TIMELESS, HMMR, CLIC5, ZWILCH, RDM1, MYBL1, SLC5A12, CENPP, ANLN, BRIP1, TMSB15B, H2BC8, ITGB3BP, RSAD2, NUP62CL, GINS1, GPR19, KCNIP1, CMTM5, PKMYT1, PRTFDC1, ANGPT1, MTFR2, ECM2, KNTC1, NCAPG2, GDA, H2AC21, CCDC74A, SH3TC2, GPD1, MBNL3, GSTCD, MCM5, H4C2, SYNE3, SKA3, WDHD1, COCH, OIT3, CABYR, SGO1, NCAPH, FEN1, RAD51AP1, STXBP5L, CENPI, MCM6, RAB27A, H2AC14, MASTL, OGN, BIRC5, KNL1, DOCK8, SPTSSB, RRM2, PLEK2, SYT14, XRCC2, SERPINE1, SERTM1, RFC2, SHCBP1, H2AC16, RPL39L, IFT25, PCNA, EXO1, H2BC17, SLFN13, CCP110, ART4, LRRC63, TGFB3, PARPBP, CHSY3, MKI67, RFC4, MTBP, FOXP2, PRPS2, CCDC18, DNER, HLA-DPA1, LYPD6, H1-1, RIPPLY3, ABCB11, STAT4, PIR, PLSCR4, GMNN, H2BC14, CHEK1, MRC1, AP1S3, SLC5A1, MYB, DUT, NOX4, FANCA, NEMP1, CCDC152, P2RY14, H2BC9, CLSPN, ZNF367, SP8, RAB27B, ART3, GPRASP1, GINS3, TMPO, H1-3, E2F1, E2F7, MYO5C, RERG, MCM10, UGT8, H2BC4, E2F2, SYK, OIP5, CENPN, DGKK, AURKB, CDKN3, TFPI, EZH2, SPIN4, RUMY1, TRIP13, H3C12, FANCB, SKA1, CHRNA5, KCTD19, POLE2, PLK4, FRMPD1, CENPU, MCUB, DDIAS, BMAL2, CRYBG1, A2M, H2AC13, H3C10, RFC3, ASF1B, FANCI, THSD7B, SLC6A1, C4orf54, P2RY12, H4C1, CDC6, NOSTRIN, KIF4A, HAS2, SAMD9, ZNF66, AUNIP, SRGAP2, ST6GAL2, ACP3, ESPL1, CCDC15, CIP2A, ANKRD45, IMPA2, MMD, HJURP, CDC25C, MGST1, TACC3, GRIN2B, TMT1A, EYA2, OR13H1, PCLAF, MAP2, ANKRD44, LUZP2, MRAP2, POF1B, GLI2, NRXN3, GPR137C, CD44, KLRB1, GALNT6, SYT16, GALNT16, KLHL5, FMN1, WDR76, SFXN2, CHAF1B, ENTREP2, H2BC11, MAML2, CKAP2L, CTSV, SASS6, C9orf40, ACRV1, PRLR, HNMT, C1orf105, ELOVL2, SPN, MELK, PPP1R1C, IQGAP2, NCAPG, CDC7, PBK, MYCBP, ARHGAP22, MNS1, H4C4, TMEM106C, IL1B, FAM89A, FBXO43, H2AC12, ARHGEF28, NTN4, IL1A, HELLS, ARRDC4, KIF24, LGI2, FSHR, NEIL3, TAGLN, VMP1, EBF2, C1QTNF2, MYBL2, GRAMD1C, TYMS, TTF2, FAM111B, NUSAP1, CENPO, STON2, LMNTD1, DYNLT5, CEP55, H3C7, OTOGL, TMEM26, NDC80, WNT3, ESCO2
Column: 41467_2024_54296_MOESM10_ESM.xlsx-Down_symbols_OE-TXNIP

Genes (587): CASQ1, TSC22D4, FOXO3B, RAB20, GP5, STRIT1, CA8, TNNI3, NPR3, OLFM3, GGA2, LRRC2, NOL3, RAB33A, TSKU, IGSF22, ERICH1, DIRAS1, CFAP77, RHOBTB2, MNMIP1, C4orf50, DRAXIN, STAC2, CXCL16, ELFN1, BCAT1, TMEM52, KCNQ4, COL11A1, NYAP1, KCNE2, FAM43B, FOS, KCNA7, NR1D1, FOXN3, DKK1, SLC17A5, ANKZF1, PCDH10, ELMOD1, BMAL1, INHBE, PRIMA1, KCNJ11, STC2, DBP, INSIG1, NADSYN1, PLXDC2, ELAVL3, RNF224, SV2B, VEGFA, ZC3H12A, AKNA, MYADML2, GPR146, PTPRU, CCDC85A, PMEL, PTGIS, DHRS3, PPP2R2C, PKD1L2, MN1, HK2, MVD, MAFF, CLEC4C, EGR1, EGR3, PIP5K1B, P2RY11, BNIP3, RENBP, CFAP251, KCNH1, FBXO2, LIPG, NEFM, NHERF2, IGFBP3, PDE4C, SYNGR3, PLEKHA2, CRIP3, EGFL7, PIPOX, SLC5A9, MAOB, TPBGL, CEBPA, GLUL, AREG, KLF4, ADSS1, TMEM38A, PAG1, PLEKHO2, APLN, BRI3, DNAH11, NOG, NUPR1, TMEM63C, ADCY8, STAC, SDK2, ADAMTS2, ZNF469, TPI1, KLF9, ISM2, COL25A1, HDHD5, C1orf162, IRF9, ACTN3, CNRIP1, RAB6B, DDIT4, BLVRB, NEXMIF, KLHDC7B, DUSP10, NEFH, PLEKHH1, PHLDA1, CREB3L1, CDC42EP5, MRM1, RAB3IL1, SHC3, AFAP1L1, DOK3, EGLN3, SCX, AHNAK2, C2orf72, DDIT3, SOX8, KCTD16, SLC2A3, MAPK13, ATF3, DPCD, AK4, GRIN3A, TPRN, TNNT1, ARHGAP45, PSD, IRF4, FMOD, TMEM45A, MYH7B, ITGB4, JUND, IGFBP2, KIT, LOXL2, C11orf21, DUSP7, TSPAN32, SLC29A1, ST3GAL4, SGSM1, RNF144A, SLC34A3, LOC400499, CAPN5, NDRG1, LCNL1, LVRN, SCARB1, PDE3A, NRN1, NCMAP, BNIP3L, LDHA, NEFL, RUNX1, WNT11, WDR54, LOC102723475, SORBS1, GOLGA8A, ATP1A2, SMIM5, GPR153, SLC45A2, CACNA1H, PTPRN, COL11A2, ZNF275, ZMAT4, SLC30A2, HEXIM1, GRIA3, CACNA1E, TANGO2, SNCB, LRRC14B, BOLL, PTGDS, KCNS2, RILP, COL6A3, SIK1, SMOC2, TLE6, KCNQ3, DOK5, MKX, DDX41, CHRM4, THSD4, ST6GAL1, RNF227, SYNDIG1, SLC16A3, SCN4B, SHISA2, HERPUD1, DVL1, SLC16A9, RIMKLA, SOX4, C1QTNF1, EPHB1, GPX5, FAM110B, ZBTB16, SNTB1, FANK1, KCNJ4, SLC2A1, ZMIZ2, WNK2, CCN3, KLF16, PFKFB4, POLRMT, LOC102724428, RAB3A, COXFA4L2, GREM2, PDZRN3, ADORA2B, PNCK, RHOU, MAL, KDM6B, TNC, DHCR7, UBE2QL1, KDM3A, NKX2-6, GNG7, SUSD2, PRMT2IP, LINGO2, OSBPL2, SLC2A4, RASGRF1, TMEM120B, PCDH19, FNIP2, PPM1H, FLRT1, STC1, PLIN2, SLC29A4, EFHD2, RCOR2, PPARGC1B, FOXD1, SP6, ESRRB, TPO, ADM, ALDH1L2, HMOX1, VAT1, CLCN2, MAMDC4, SLA, COL7A1, PPAN, TBC1D8, TCP11L2, CAMK1D, GADL1, FAM124A, BEND5, MLLT6, LMO1, MIDN, AMER1, RGS2, SLC25A19, ALOX5, TMEM145, HS3ST3A1, CNTN1, ATP1A3, HS3ST3B1, MMP11, ASPNAT, NAB2, TIGD5, CERS4, OVGP1, GPI, SPAG4, HLA-G, SMOX, ARPP21, KLHL40, HSPG2, CERS1, FAM53B, RNF208, CYRIA, PLCXD1, GDNF, TGFA, CIART, BSPRY, FRMPD4, MAFB, ARLN, EPAS1, PPP2R5B, GREM1, RGS4, BIRC3, CNOT12, CFAP74, NMB, SH3RF1, CCDC27, BHLHE40, SLC5A3, TMEM132B, MAFA, NIM1K, SH2B2, HLA-DRB1, EGLN1, CNTNAP3, CREG2, NMRK2, SLC6A8, P4HA1, PTTG1IP, RGS16, KCNN1, GPRC5C, SS18L1, EPOP, TMEM121B, CTH, DPYSL4, SLC25A30, MBP, ADRA1B, ATF5, EGFL6, FOXO6, FAM162A, VWA1, TFRC, SNAI3, GPAT3, ENO1, DMGDH, SQSTM1, CARD19, MAST1, MISP3, FGF11, OSCAR, C1QL3, ABCA2, LAMP3, CNTN3, TRIM62, KDM4B, TMEM86A, SLC12A8, NAV3, BHLHE41, PRR5, MYC, SULT4A1, TEF, PLXNB3, NEU1, BBC3, TOM1, UAP1L1, RNF144B, RTN4RL1, FAM43A, RAP1GAP, SLC6A17, AMHR2, LRRC7, FN3K, ZFP36L2, POFUT4, XIRP2, KRT19, SRGAP3, CDK18, CASKIN1, CA3, PCOLCE, ASB11, PPFIA4, MAF, KCNIP4, SLC38A3, ESYT2, SCARF1, EHD2, CEBPB, GBE1, C17orf113, ADRA2B, RAPGEFL1, MT3, ALDOB, KCNA1, C11orf96, ATG9B, IRS2, KCNJ8, FBXO31, PFKP, GALNT17, SHISAL1, GAD1, IL18R1, ZMIZ1, ATRNL1, PFKFB2, AGPAT2, PFKL, BARX1, SEMA5B, PAPSS2, KISS1R, CSRNP1, HCN2, IGF1R, CASP9, HSPB6, N4BP3, KLHL25, WSB1, SYT7, HSPA6, CYSRT1, NTNG2, CPEB1, ARAP1, KCNT1, LYN, PITPNC1, FNDC10, PGK1, ANO7, AJM1, CYGB, LARGE1, SIAH2, COL8A1, MYO1E, NR4A1, RASL10A, ADM2, ADAMTS14, HSF1, PIM3, HHATL, DDN, GAPDH, FLYWCH1, TNIP1, FAM167A, NR4A2, ARRDC2, CHAC1, KCNC3, ZNF581, GPSM1, GYS1, CLDN9, SLC25A42, THAP8, OCEL1, PTPRF, MRPS12, ADAMTS20, WT1, PPP1R13L, OAS1, RORA, CDH6, PITPNM2, AKAP1, ABCC9, FOSB, NOS3, PFKFB3, STUM, LAMC3, NR4A3, SPTBN4, MEX3B, ASB9, HRH2, EFNA3, PLOD1, NXPH4, COX6A2, ABTB3, INSIG2, ZNF703, RCN3, ERO1A, CD274, PPARA, UPK1A, MAPT, LBH, JARID2, ADAM12, TRIB3, ONECUT2, SERTAD1, ZNF395, CFAP96, HTRA3, EREG, DUSP2, ATP2A3, HPCAL4, EPHA3, ENO2, ZSWIM5, SYNPO, HSF4, PLA2G15, TNNT3, NDNF, SESN2, ESRRA, TUNAR, PLIN4, CCL28, ARFGEF3, SLC19A2, HAGHL, APBA2, KCNG3, CNNM1, P4HA2, TSPAN9, PPL, JUNB, SLC35E1, TDRD9, LOX, CA9, HSD17B14, GPNMB, RND1, SCN2B, TMEM74B, PCDH17, CACNA1I, TBX10
Column: 41467_2024_54296_MOESM10_ESM.xlsx-Up_symbols_OE-LINC00906

Genes (1509): TNS3, SLC26A9, FUT9, TRMT9B, LITAF, CD200, PDIA3, GPR173, CNTN4, ACAT2, GADD45G, ACADL, ATP5MG, PCDHB8, PCDHAC2, MARCHF7, CNTN5, C3orf52, PABPC4L, KDELR2, CCR7, MEX3D, PLCE1, SLCO1A2, IQGAP2, PCDHB10, GALNT17, SRPK3, BCL11B, UNC79, INHBE, PCDHA2, ANKRD6, CD163, RNASEH1, OPN3, TOX, C1orf105, TXNDC17, SLC16A14, CDH24, RPE65, CYP26B1, POPDC1, IL18R1, RSAD2, HGFAC, VAMP2, SGCG, ZNF556, TTYH2, CRHR2, SCARA3, BTD, SLC4A4, PNRC1, GLTP, ARMH1, ERO1B, LPCAT2, TMOD2, SFXN1, CPPED1, DHX32, SOX4, CMBL, ANKRD40, MAGT1, KCNIP4, COL15A1, BSN, ENAM, SARDH, RAD18, SBSPON, LGI4, STING1, BICC1, TBC1D9, HDX, DGKB, APOLD1, CPXM2, DUSP10, PURG, MDGA1, FASN, KLHL29, CTNNA2, ZNF540, NCKAP5, NDST4, SDSL, FXYD2, BRIP1, KATNAL2, EBF3, PGAM1, HRH3, ZCCHC18, GPR27, FERMT1, SAR1B, SHISA3, XKR5, SLC26A2, STAC, LOC400499, CRACDL, SLC5A1, TENM2, FRMPD4, GNB3, CIT, DUSP5, RNF170, ST6GALNAC5, PXYLP1, JPH3, IFITM2, SEL1L3, NLGN4X, DLAT, FZD6, NPAS3, ASTN1, CMPK2, PAFAH1B2, GALNT10, CHRM4, CACNA1E, CNNM4, KCNK3, MET, ABLIM3, C2orf72, APRT, CNTFR, GPR157, ZIC3, NANOS1, CAV1, DEPTOR, HAGH, OPN4, GARIN1A, BLM, CRHBP, PRDM6, NID1, SERTAD4, DYNLT5, PDIA4, UNC5C, LINGO2, CDH4, BTC, CYLC2, VSTM4, HRH1, WSCD2, NBL1, PCLO, MCM10, NALF1, STX12, TUBA4A, KCNJ16, DGKG, APBA2, CALR, KCNN3, SHC4, FAM107B, CXCL12, CASQ1, HPCAL1, LSAMP, IGSF9B, PRR16, TNNT3, CIART, PCBP3, KIF3C, TUBB2A, OLFM1, SACK1B, ARRDC3, EPHB2, MXD4, FRRS1L, PEX7, CNN3, SEPHS2, CC2D2A, TMEM179, MAGEE1, CTSL, SPSB1, MTDH, RBM11, SGSM1, ADCY2, KIAA0930, DOCK5, FGF13, CYRIB, FBLN1, IPCEF1, NRBF2, PDLIM3, SCRN1, PRSS12, IAPP, PPP1R3A, PABPC5, PTPN14, HPGD, FADS1, SFRP1, ABCC6, KISS1R, GPAT3, KLHL13, SYTL5, MYLK3, MYBPC2, MX1, STAC2, DDN, NPHS1, FKBP11, SERPINI1, DCP2, SMG7, TTC9, NTN1, SCN2A, TMEM121B, TFB2M, PPP1R15B, DLGAP2, FCHSD1, EPPK1, NDNF, GFY, HSPB3, OGFRL1, EDA, COL21A1, COX6A1, SYTL4, ARHGAP33, SORL1, COL16A1, MXRA5, LINGO1, RNASEL, RHOB, PTPRB, MSTO1, ESRP2, PPFIA2, IGFBP5, SULT1C4, VWCE, KLHL5, CCN3, C1orf115, KPNA4, LOXL3, CALU, INA, CDC50A, ATP8A2, FRMD5, ST7, PLAU, MSS51, PDCD4, FAM171B, STXBP6, SLC22A23, TMSB4X, SARAF, SPMIP5, LRP3, ELK3, ST6GALNAC3, ARL4D, C4orf54, TSPAN32, MYOM3, LNPK, ARHGAP20, TAFA5, ZNF469, FBXO27, MCTP2, RELN, SMIM13, CALB2, CDH3, ENG, REC8, PDE4B, PI15, ARHGAP18, PCDHB13, SLC25A13, ARHGAP32, HLA-E, CKS1B, PAK1, DPP10, HHIPL1, MYO6, BLMH, CRELD2, CIAO2B, KCNJ2, PPP3CA, ONECUT2, CYP1B1, FAM110B, PLAC8, CCND1, NELL2, CANX, MMP11, TSPAN33, TXNDC11, CDKN1A, LY6E, MFGE8, NTS, MAP2K4, HYOU1, ADAMTS9, TIMM17A, WIPF3, PAPLN, TSC22D4, PHF24, RAB3D, RASGRF2, TENM1, SLC25A1, STEAP3, ZNF780A, HACD2, C8orf88, LAMA1, B3GALT1, SLC35G2, GMPPA, OSTC, ANKRD33B, IGFBP6, SH3TC2, CYCS, RC3H2, SQLE, TKT, SPIRE1, PPP1R1A, KIF26A, AHNAK2, CSDE1, SLC9A2, ITPR1, ILDR2, ARHGEF4, BTBD8, HSPB6, XIRP2, P4HB, COPG1, VKORC1L1, HERPUD1, FAS, TMEM141, DNMT3B, SH3RF1, TFPI2, RELL1, OTUD7A, ATP6V1B2, SEC11C, GADL1, PCARE, CASP7, DDI1, PRKCE, PHTF2, WWTR1, INAFM2, SLC7A7, ZC2HC1A, LSMEM2, PLIN5, CENPH, MLLT11, SLC7A5, ISYNA1, C3orf70, RYR3, CDK8, IFITM3, DNAL1, WDR49, CDK5R1, MYOF, CCDC163, TMEM65, CD36, KCNA4, ITLN1, ZCCHC10, PYGL, PI4K2B, DMBT1, SCN8A, PRKG2, ADAMTS5, SUSD1, PLB1, GPR156, PCDH17, EDIL3, CTHRC1, HCN3, SNRPB, SEMA3E, C11orf21, EMC9, PKMYT1, SMAP1, SSR3, CDO1, MFAP4, PTPRH, TAPT1, CDC14A, TNFRSF11B, PLSCR4, TMEM40, TRH, CALB1, NSUN7, SHISA4, NMNAT3, EPHA3, SERPIND1, CADM2, CPNE8, ARVCF, CCDC63, DACH1, HSPA5, UST, ETNPPL, HRK, NIPSNAP3B, ABCA4, GLI3, SV2A, KCNT2, NRIP1, ZNF467, NEUROG2, STC1, DALRD3, WSCD1, TMEM150C, KBTBD13, ISOC2, CHST2, CX3CL1, BRINP1, TRIM9, NEB, ZNF267, PLEKHG1, CDH6, SEMA3D, CMTM5, RRM2B, DYNLT3, KLRF2, CACNA1I, SLC24A3, IGDCC4, PVR, KAZALD1, PROCR, VSIG10, NMI, P2RX6, PCYOX1, LRRC4B, VPS36, SERPINB1, TTC39C, TAFA2, AGPAT3, IRF4, THAP11, GCSAM, IKBIP, GOPC, NCCRP1, RASSF10, PARD3B, KCNMB1, WFDC2, GCNT4, GLRB, RHOD, GNAO1, BEX2, PNMA2, CPQ, FAM216B, HAPLN3, CDCA7, ALDH1L2, ARG2, SHC1, NUS1, WWC1, WDR1, H2AC6, GADD45A, UBOX5, PDZD2, XK, INSIG1, MARCKS, HSD17B14, B3GALT2, TNFRSF21, E2F2, PLA2G4C, TMEM35A, ANKRD13B, CNRIP1, HSDL1, SLFN13, CCR10, MAOB, PNMA8A, GPM6B, GPR158, ATP5F1B, PJA2, CNTNAP3B, GRSF1, ATP2A2, GAP43, CNN1, ARPP21, SLC5A12, MAP7D2, CCNB3, KCNG3, CSGALNACT1, GALC, EBAG9, CRMP1, MVD, SLC2A10, BNC1, SEMA6A, ERVV-2, ST8SIA2, XKR4, SPAG4, TLL1, MTMR11, ADAMTS7, PDLIM4, POGLUT3, UNC5D, CAVIN3, NRM, MINAR1, FGF10, LETM2, PGBD5, POLR3G, PREX2, CLCN5, NTRK2, CDC14B, MINDY3, B3GNT9, PPIF, RAVER2, ABCC9, C5, DUSP6, RNF152, SLC35A5, TUBA1A, SHMT2, MBTPS1, DIAPH2, GPR137C, GALNT11, GNG12, KLHL40, TMEM170B, CKMT1B, ACTN3, SESN3, GPR161, CYB561, CGNL1, CHAC1, TMEM145, CD244, COL6A1, CDH12, IL17RA, ETV1, CYP17A1, PDE1B, TCEAL7, CDS1, NAALADL2, GALNT16, ADAMTSL4, COL2A1, GMPPB, TTC17, GALNT14, RBFOX1, PIK3CB, NFASC, ACER2, RAB40B, PAK3, RNF180, FABP5, FOXC2, MRC2, RALYL, FMO4, DOCK3, SLC1A5, ADAMTS2, PIP5K1B, MYCN, WDR76, EPB41L2, METTL1, LTK, PEAR1, SYT2, ZDBF2, MAFB, ACP3, COL18A1, CDK2AP2, EPB41L4B, HSP90B1, APOB, SPTLC3, GATA2, P2RX1, DSCAML1, ARF1, EFHC2, GLIPR2, PLXND1, XDH, SLC26A7, ARF4, CLSTN2, CDCP1, MMD, COL14A1, YPEL1, IL6R, DDAH2, KIF21B, TNNT1, COL9A1, ADRB2, SLC35D3, PKIB, TSPAN13, CALM1, EMP2, RXRG, PKP4, TECRL, NMNAT2, SPON1, DRC2, ANKS1B, LZTS1, SEC63, CLPTM1L, FKBP7, SLC39A9, TMEM229A, GPC4, CALHM5, NCMAP, ABLIM2, MYDGF, GRIN2A, GNL3, DNAJB5, CCNG2, G3BP1, MYCL, MYADML2, DAPK2, ZNF165, AMPD3, GRIN3A, SETD7, UGT8, C5orf15, IGSF1, PDIA5, PPP1R18, SNAP25, PMFBP1, CCDC43, ECHDC2, CHST7, MYL2, LRFN1, NXPH3, PHETA1, SGMS1, CNNM1, RYK, MEGF9, LHFPL1, SOX13, CHST3, HTR1B, GPX3, SGK3, TUBB2B, SLCO3A1, ABCA8, TEX14, PRPS2, TGFB1I1, SLC35B1, TSPYL2, SNX8, PCDHB15, NUCB2, PDIA6, CLU, ITGB8, SCHIP1, MORC4, GPR153, GABRR2, DIRAS3, UHRF1, SOCS3, GDF10, ABCC2, GNG11, CEP55, KIFAP3, AZU1, MDFI, STARD4, ITGB3, CD24, FBLN2, DOK5, DR1, L3MBTL4, VWDE, HMGA2, DIRAS1, FDXR, SPINT1, FBXO32, SMN1, CEBPB, OPCML, C6orf89, PRR11, KIT, TXNIP, PLPPR1, RAB3IL1, SEMA6B, SERP1, CREG2, PRUNE2, TMEM37, SLC33A1, PLBD2, SOX5, RNF187, MARCKSL1, APOBEC3B, SMAD6, RPN1, ZNF423, BLOC1S6, NENF, FITM1, TRIQK, TUBB4A, NEXMIF, LRRC43, PPFIA3, FAM174A, DAZAP2, NRXN1, CEBPD, DNAJC10, STRAP, TPM2, EPDR1, ACKR3, F3, NKAIN2, LTBP2, ITGA7, VKORC1, ZNF117, TXLNB, EYA4, TMEM151B, BIN1, RBFOX2, CD99, C1QL3, PHLDB2, SNN, NTNG2, EHD3, TRHDE, RAMP2, GMFB, CDYL2, ANKRD44, ETV5, MEF2C, CTDSPL, MTM1, RGS9, RIMBP2, SYT7, GRIK2, CRB2, GFPT2, NRAP, GDF11, KCNQ3, SERPINF1, PSMA4, RTN2, UBL3, PABIR2, LEPROTL1, KCNS3, CLDN1, ZBTB7C, C10orf71, INPP5F, IGFBPL1, GIPC3, PTPMT1, VTI1B, ATRN, WFDC1, CBX2, C1QTNF1, TSLP, SEMA5B, SEPTIN4, ANKRD63, PRMT6, PAICS, NPPA, POSTN, TCAF1, DHRS3, EPHA2, GRIA3, STMN1, RFXAP, FOXF1, NHSL2, NUAK1, GNPDA1, SLC39A11, USH2A, TACR1, LOC102724428, CA9, ATP9A, ZNF774, MMP14, FMO5, AFF2, HMGCS1, C11orf96, KCNC4, PRSS27, SUSD2, EMB, KIF5C, HUNK, KCNJ4, TYRO3, PDGFRA, ATP2A1, CNTNAP2, TPBG, MRPL40, FMN2, PODXL, ARL9, SNCA, ZNF738, PYGO2, CLMB, KAT2B, ASIC4, INSYN1, BMF, NEDD9, RRAD, CDH13, PIP4K2A, PRDX1, GBGT1, SNCB, DERL3, NDRG1, NEGR1, PTN, PIM2, SERBP1, PRRT4, MEGF6, CLMN, LRRC32, TOX2, PCYT1B, TRIM58, KCNV1, MTMR1, DIRAS2, SOX9, DTL, TMEM87B, PRICKLE3, SPTBN5, TBX15, RAB6A, ANO4, MYO16, IGF2, ZBTB37, CERCAM, GRK5, TOMM20, GRB10, DUSP26, BEGAIN, SEPTIN10, IGLON5, ENPP1, SLC44A5, PSAT1, SEPTIN3, B3GLCT, LCNL1, MEGF10, WT1, HFM1, PIWIL4, SPOCK2, KCNA5, LGALS3, KY, THBS1, SACK1H, GGT1, ARK2C, SYT1, NSMF, DDX25, EYA2, TCEAL9, GJA1, CRELD1, NAGLU, STAT6, RRP1B, NDRG4, GAS2, KEL, CHAF1B, TMEM47, ACTA1, HBS1L, GPSM1, TUNAR, DAPK3, ARHGAP25, MPP3, TSPAN11, APOBEC4, COQ10B, XYLT1, YDJC, STT3A, MSMO1, NECAB1, ATP5MF, IFNLR1, COXFA4, CASTOR2, BRINP2, KIF3B, DNAH6, GBP1, GDPD2, PLD5, GNB2, GREM2, PAK1IP1, SP110, DLGAP1, TSPEAR, L3MBTL3, TMED9, MCOLN3, CLUL1, PLCB1, MGAT4C, LRRC3, CAST, PPP1R12B, FGF12, IDI1, EHBP1L1, MEX3B, CRACD, YARS1, C4B, AGMAT, SFT2D1, ID3, LGALS1, C1orf198, MGAT5, B3GAT1, RWDD4, ITGAX, TLE4, OPA1, GPC3, TRAM1L1, LTBP4, MIPEP, FRMD6, GPR37, PIK3IP1, EPAS1, EMID1, SLC16A9, LMOD3, IL31RA, EGR3, NYNRIN, SV2C, TNS1, SPACA9, DAAM2, RRAGD, FAM184A, EYA1, MPV17L2, RRP15, ERBB3, MAT1A, AMPH, TMTC2, MYO10, CD1D, VSIG10L, KLHL4, ERBB4, CPNE4, MESP1, ALDH1L1, TRIM38, PIK3R3, TMEM38A, OXCT1, FGD1, ICA1L, SDF2L1, SNX10, LAMP1, FAM133A, CDK19, KIAA1549L, PRPH2, SAMD12, BCAR3, MYO3A, BBC3, ANK1, ATRNL1, SUMO2, GRID1, OLFML3, ASPN, BDKRB2, UBE2D2, CLIC5, H3-3A, PBDC1, RFLNB, STUM, TMEM86A, CCND3, INPP4A, ALCAM, CDH11, CALN1, PAK6, TPPP, ADAMTS8, RGS6, WDR17, LRRC4C, ATRAID, ACSS1, STX11, IL4R, KCNS2, RNF130, SLC29A1, GABRG2, RAB2B, EREG, PELI2, RASSF2, VWA7, MAD2L1, FZD1, RAG1, ATP6V1C2, PKD2, RGS22, NDST3, MDGA2, CNNM2, FLNB, PRMT8, MEX3A, BCHE, MDM2, ATP1A2, SLITRK3, VASH2, LRRN1, JHY, CDK20, GPRIN3, MINDY2, SEZ6L2, FADS2, PAQR8, MAPK8IP1, WIPF1, C1QL1, SPIRE2, NSF, HM13, TCEAL2, DUSP8, MYBPHL, UBE2QL1, BCL6, FAM216A, FAM110C, HCN2, DNAAF3, SPINK5, LRRCC1, LRTM3, PCDH18, MTFR1, MYO7A, RIN3, DNAJB11, CAPN14, SEMA7A, SULT4A1, PTGR1, MAK, TRAPPC2, CDKN2C, PCOLCE2, CYP2U1, SCD, PTPN3, RASA3, ALG5, BACE2, DPYD, TMEM108, MORN4, NFATC1, IRAG1, TMED10, PLEKHA7, CNTN3, MCM6, ZFTA, TMTC1, ZNF626, GULP1, SULT1E1, FICD, TMEM158, TNFRSF10C, KCNJ8, TMSB15A, SMCO4, C5AR1, WNT3, PPP3CB, MYH9, PNRC2, PLEC, YIPF2, TNFRSF10A, KLHDC10, ASIC1, CSF2RA, KLHDC7B, RFTN1, GCNT1, SRGAP2, CNTN1, SCD5, SC5D, UNC80, BLOC1S2, BEX1, SBK1, CCNE1, LRRK2, FRMPD2, SYVN1, PADI2, SEC24D, AMIGO2, MYOZ1, RBPJ, RAB3C, SIK1, SEMA6C, PTGFR, HYKK, KCNIP3, FNDC3B, NAP1L3, ISOC1, CCNG1, CD163L1, PLPPR2, C14orf132, CREB3L1, ARID5A, STON1, MSRB3, GRIN2B, PCLAF, SYT9, TSPAN7, CAMK4, MYRFL, FGF7, CEP76, ATP2B4, SCN3B, SLC9A9, KCNQ1, CFAP70, COL22A1, PGM2L1, PNP, DTD2, MBOAT1, B3GALT5, PUM3, ENTPD7, MYH7, CISD2, LMAN1, EDEM1, RADIL, CX3CR1, SYT14, RIMS4, PPM1E, PPIB, P4HA2, DDIT4L, ITGA10, SLC5A9, BOC, MAP2, GPER1, ELOVL6, CTXND1, KLHL31, NAV2, SH3GL2, MANF, LPGAT1, NID2, ROBO2, LEFTY2, CLSPN, ERV3-1, B3GNT2, CD274, EPHB4, TMEM50B, IGSF22, TLR3, BOD1, CDH8, GRM1, PAQR4, UTP3, SLC28A3, APOA1, MCM2, TRAM1, GAS7, MRFAP1L1, ERAP2, PODXL2, UGP2, OPRK1, TECTA, TMPPE, PPP2R1B, ZSCAN4, KLHL38, SLC27A3, CNOT8, ATP2B2, SLITRK4, COL6A2, SLC7A11, KREMEN1, SURF1, EPHA6, HSD17B7, DCBLD1, NTN4, RNF135, RAB39A, DDIT3, MTMR14, PPP1R1C, RAI2, RAP1GDS1, HTR4, ADAMTS15, HS3ST3A1, POLR2M, ULK4, ANKDD1A, PRR5L, COL25A1, ARL4C, GALNT5, CBLN1, PALS1, ADISSP, CASQ2, LRRTM3, SULT1C2, PRKG1, SMIM1, AREG, FGF5, CSPG5, PCK2, GCOM1, ATL3, RDH14, CHRM3, DAB1, SAMD11, TPRG1, ATP2A3, ENC1, FPGT-TNNI3K, IL27RA, TRPM3, SCN2B, DNAJB9, POU6F2, KNDC1, CRIP3, ANKRD34C, RANBP3L, HOPX, TRPS1, THBD, PRTFDC1, SCN4B, PKNOX2, STRA6, C4A, HMGN5, FKBP2, SHISAL1, JUN, LDLR, XBP1, MIXL1, NQO1, ARNT2, NLGN3, P4HA3, SYDE1, PCDHB1, AMMECR1, LAMA2, CELSR2, PCDH11X, FRMD3, LPCAT1, IRAK2, TENT5C, PRKAA2, LIMD2, VSIR, PIERCE2, ELAVL2, CPXM1, LURAP1L, ADAMTS3, KCNAB1, CCDC190, AR, DHCR24, CDC42EP5, CPA4, CACNB3, SERPINE1, SH3RF3, BCAT1, GALNT13, TSPAN12, GREB1L, IGFBP4, ARMH4, MAN2A1, NPR3, GSS, CSF1, ARHGAP29, CRABP2, MGLL, TMEM132B, PLS1, CNTNAP1, IMPG2, F11R, CKMT1A, GYG2, TRPV3, RUNDC3A, SGCD, KSR2, TMEM178A, CDC45, SNAI2, ADGRL4, ADA2, ITM2A, MAL2, KIAA1614, GABRE, OCIAD2, ASNS, HS3ST3B1
Column: 41467_2024_54296_MOESM11_ESM.xlsx-Sheet1-symbol

Paper: PMC11576987 (part 3 of 5)
